Paper: PMC6167563
Gene lists read by software from the paper's tables and supplementary files (Rummagene). Names were converted to human gene symbols, whatever the organism studied; row order is not kept.

Column: 7010472.f6.xlsx-sheet1-Unnamed_2
Caption: Microarray analysis: RNA samples from SKOV3 adherent and spheroid cells were prepared for the microarray analysis. The microarray was performed by Shanghai Biochip Co., Ltd. (China) with Affymetrix GeneChip arrays. The gene expression data were provided as supplementary material. The heat map of gene differentiation was generated using the method described by Rubin et al. [21]. Briefly, a heat map of the median-centered FPKM (fragments per kilobase of exon per million fragments mapped) values corresponding to the transcripts in samples was generated using the heatmap.2 function of the gplots R package. Reverse transcription and q-PCR. Cells were lysed with RNAiso reagent (TaKaRa, Japan). Total RNA was extracted, and 1 μg of RNA was reverse-transcribed with M-MLV Reverse Transcriptase (Promega, USA) and subjected to quantitative PCR (q-PCR). The primer sequences are as follows: p62/SQSTM1 forward 5′-CTGAAGAACGTTGGGGAGAG-3′, reverse 5′-GCTCTTCTCCTCTGTGCTGG-3′; NRF2 forward 5′-ATCATGATGGACTTGGAGCTG-3′, reverse 5′-GCTCATACTCTTTCCGTCGC-3′; And 18s RNA forward 5′-CGTTGATTAAGTCCCTGCCCTT-3′, reverse 5′-TCAAGTTCGACCGTCTTCTCAG-3′. Animal imaging assay. For establishing shRNA cell lines, A2780 cells were transfected with pGPU6/shRNA constructs and selected by complete medium containing 100 μg/ml neomycin. For establishing A2780 stably expressing mCherry and luciferase (A2780-mCherry-Luc), HEK 293T cells were transfected with pLVX-mCherry-C1-Fluc, pMD2.G, and psPAX2 to produce lentivirus to transduce A2780 cells in the presence of polybrene. The transduced A2780 cells were selected by complete medium containing 10 μg/ml puromycin. The mice were ip injected with 2 × 106 A2780-mCherry-Luc spheroid cells. After 1 week, the mice were ip injected with DMSO or bafilomycin A1 (0.1 mg/kg) twice with 3 days of interval. After 28 days, the mice were ip injected with D-luciferin (15 mg/kg) and scanned with an imaging system (Roper Scientific)  Click here for additional data file
Genes (1069): ABAT ABCA5 ABCC2 ABHD13 ACADVL ACAP2 ACAT2 ACER3 ACLY ACSL1 ACSL4 ACSS2 ACTA1 ACTA2 ACTC1 ADAM8 ADAMTS13 ADAMTS4 ADAMTS5 ADAMTS7 ADGRE1 ADGRV1 ADH4 ADHFE1 ADIPOQ ADORA2A AFF4 AGMAT AGR2 AGT AHR AIFM2 AKAP11 AKAP6 AKAP9 AKR1B1 AKR1B10 AKR1C1 AKR1C3 ALDH2 ALDOC ALPK1 ALS2 AMDHD1 AMPD3 AMPH AMT AMY1C ANG ANGPT1 ANGPTL4 ANKK1 ANKRA2 ANKRD12 ANKRD26 ANKRD34A ANKRD36B ANXA1 AOC3 AP1AR AP1M2 AP3B1 AP4E1 APBB1IP APLF APOL6 AQP1 AREG ARG2 ARHGAP24 ARHGAP25 ARHGAP5 ARHGEF26 ARID3B ARID4A ARID4B ARID5B ARNT2 ARRDC3 ARRDC4 ARV1 ASAH1 ASGR1 ASNS ATF2 ATF3 ATF7IP ATG16L1 ATM ATOSA ATP11C ATP1A2 ATP6V0D2 ATP6V1A ATP8B4 ATRX ATXN3 AVIL AZI2 BACH1 BANP BAZ2B BBC3 BBS5 BCL6 BCLAF1 BDKRB1 BEST1 BFSP1 BHLHE40 BIRC3 BLOC1S2 BLTP1 BLZF1 BOD1L1 BRCA2 BRWD1 BTBD9 BTG2 BUB3 C10orf90 C15orf40 C17orf67 C18orf54 C1QL3 C1R C1S C1orf162 C2 C3AR1 C4BPA C9orf72 CA5B CA9 CABP5 CALB1 CALCB CALCOCO2 CALD1 CAMK1G CAMP CAND1 CAPS2 CARD6 CASP4 CASP8AP2 CATSPER2 CAVIN3 CBLB CCDC17 CCDC186 CCDC190 CCDC191 CCDC82 CCDC88A CCL15 CCL26 CCNG2 CCNL1 CCNT2 CCP110 CCPG1 CCR1 CCSER2 CCT6B CD163L1 CD44 CD46 CD53 CD68 CD99 CDCP1 CDH16 CDK19 CDKN1A CDKN1C CDKN2B CDKN2D CEACAM1 CEACAM19 CEACAM8 CEBPB CEMIP CENPE CENPF CEP135 CEP152 CEP162 CEP290 CEP295 CEP350 CEP85L CFAP100 CFAP44 CFB CGA CGNL1 CHAC1 CHD9 CHM CHMP1B CHRD CLCA2 CLCN6 CLDN12 CLEC3B CLIP1 CLIP2 CLK1 CLK4 CLN8 CNOT2 CNOT4 CNPPD1 COG3 COL11A2 COL17A1 COL20A1 COL3A1 COX19 COX6B2 CPAMD8 CPEB2 CPLX3 CPN2 CREB5 CREM CRYAB CRYGS CRYM CSGALNACT2 CSRNP2 CSRP3 CSTA CTAGE1 CTAGE4 CTH CTSK CTSL CXCL2 CXCL3 CXCL8 CXCR4 CYB5B CYB5R2 CYLD CYP1A1 CYP27B1 CYP2B6 CYP2R1 CYP3A7 CYP4F11 CYP51A1 CYSTM1 DCAF8 DDIT3 DDR2 DENND2D DENND4A DENND4C DEPP1 DHCR7 DIPK2A DIS3 DMBT1 DMTF1 DMXL1 DMXL2 DNAH12 DNAH2 DNAI4 DNAJB9 DNHD1 DNM1 DNTTIP2 DOCK11 DOCK4 DPH3 DQX1 DRD5 DSEL DST DUSP10 DUSP6 DZANK1 EBP ECM1 ECPAS EEA1 EFNB3 EGF EGLN3 EGR1 EIF2S2 EIF5 EIF5A2 ELAPOR1 ELK4 ELMOD2 ELMOD3 EMC3 ENO2 EPG5 EPHA8 EPS8 ERG28 ERGIC2 ERMAP ERO1A ERRFI1 ESCO1 ESPNL ETNK1 ETNPPL EVI2B EXD1 EXOC5 EXTL3 F5 F8 FABP3 FADS1 FAM117A FAM117B FAM135A FAM13B FAM217B FAM221A FAM76B FAM9B FANCM FASTKD1 FBXL4 FBXO9 FCRLA FDFT1 FDPS FGF7 FGFBP1 FGL1 FILIP1 FITM2 FLVCR1 FNDC3A FOCAD FOLR1 FOS FOXA2 FOXQ1 FRAS1 FRMD4B FSTL5 FTL FUT1 FUT6 FXYD2 FYRD1 FZD3 FZD7 GADD45A GAL GALNT3 GATM GBE1 GBP2 GCC2 GCLM GCNA GCNT3 GDF15 GFPT2 GGT6 GIGYF2 GK GLA GLIPR1 GLS GNA13 GNE GNG4 GNPTAB GOLGA1 GOLGA4 GOLGA6B GOLGA8A GOLGA8B GOLGB1 GPANK1 GPAT3 GPATCH2L GPR87 GRIN2C GRIP2 GRN GSDMB GSTA4 GSTO2 GTF2IRD2 GTF3C3 H1-2 H2AC15 H2AC18 H2AC6 H2AC7 H2BC15 H2BC21 H3C4 HAUS6 HBEGF HBP1 HCAR3 HCLS1 HCN3 HDAC10 HDAC4 HDAC9 HECA HEMK1 HERPUD1 HES1 HHIPL2 HIVEP1 HKDC1 HLA-C HLA-DMA HLA-G HMGCR HMGCS1 HMMR HMOX1 HRH1 HSD17B7 HSD3B1 HSPA13 HSPA1A HSPH1 HTR3A HTRA3 IDI1 IDS IER3 IER5 IFI16 IFITM1 IFRD1 IGFBP1 IL11RA IL24 IL2RG ILDR1 INSIG1 INTS6 IRF9 ISYNA1 ITGA2 ITGB2 ITGB8 ITIH4 ITPRIP JAK2 JCAD JMJD1C KCNE2 KCNE5 KCNJ14 KCNJ2 KCNK3 KDM6A KDM6B KDM7A KHNYN KIAA0232 KIAA0513 KIAA1191 KIAA1217 KIDINS220 KIF13A KIF24 KIF25 KIF27 KIZ KLC3 KLF12 KLF3 KLHDC1 KLHDC7B KLHL21 KLHL24 KLRC2 KLRC4 KNL1 KRIT1 KRT15 KRT34 KRTAP4-7 KTN1 LACC1 LAMP3 LANCL2 LAT LAX1 LAYN LCK LCN2 LCOR LCORL LDLR LEAP2 LIG4 LIMS3 LIPA LMAN1 LMBRD2 LMLN LMO2 LNPK LONRF1 LOX LPCAT2 LPIN1 LRRC36 LRRC56 LSS LTK LUM LURAP1L LY96 LYPD3 LYSMD3 LYSMD4 LYST LYZL2 LZTFL1 MAB21L3 MACF1 MAFB MAFG MAGEA9 MAGEB6 MAGEH1 MAGI1 MANEA MAOA MAP1LC3B MARCHF3 MARVELD2 MBNL2 MBOAT4 MC1R ME1 MED13 MEGF6 METTL4 MIA2 MID2 MKLN1 MLLT11 MLXIPL MMAB MME MMP1 MMP10 MMP3 MNMIP1 MON2 MORC3 MOSPD2 MPC2 MPL MPP3 MRPS6 MS4A5 MS4A7 MSMB MSMO1 MT-CO1 MT-ND3 MT1A MT1B MT1E MT1F MT1G MT1H MT1X MT2A MTHFR MTMR11 MTUS2 MUC3A MVD MVK MXD1 MYRFL MYSM1 NAAA NADK2 NAMPT NANOG NANOGP8 NANOS1 NBPF3 NCOA2 NCOA7 NDUFC2 NEDD4 NEU1 NEURL3 NFAT5 NFKBIA NHLRC2 NHS NIBAN3 NKTR NLGN3 NLRP1 NPEPL1 NPFF NR1D1 NR4A1 NR4A2 NSDHL NSRP1 NT5E NUB1 NUCB2 NUPR1 OCLN OCM ODR4 OGN OLA1 ONECUT2 OR2B6 OR51B5 OR52B2 ORAI1 ORAI2 ORC6 OSMR OSTM1 OTUD7B OVGP1 P2RY10 P4HA2 PABIR3 PABPC1L PAG1 PALD1 PAM PCDH1 PCDHB14 PCDHB15 PCDHB16 PCGF5 PCSK9 PDE4C PDGFC PDK4 PDZD7 PELI1 PER2 PER3 PFKFB2 PFKFB3 PFKFB4 PGAP1 PGD PGM2L1 PHACTR4 PHEX PHF1 PHF20L1 PHIP PHLDA1 PHLDA2 PHTF1 PI3 PIK3IP1 PIKFYVE PILRB PKD1L2 PKD2L1 PLA1A PLAC1 PLAT PLD1 PLEKHF1 PLIN2 PLK3 PLPP1 PLPP3 PLPP5 PNISR PNMA3 PNOC PNPLA3 PNPLA8 PNRC1 POLH POLK POM121 PON3 PPEF1 PPP1R3B PPP1R3E PPP1R3F PPP2R5C PRDM1 PRG4 PRKAA2 PRKCZ PRNP PRP4K PRPH PRR16 PRSS16 PSPH PTAR1 PTGS1 PTGS2 PTPRB PTPRR QPCTL QPRT RAB22A RAB2B RAB33A RAB3IP RABGAP1 RABIF RAC2 RAD50 RALGAPA1 RANBP3L RAPGEF2 RAPH1 RASGRP1 RASSF3 RASSF5 RASSF8 RAX2 RB1CC1 RBM15B RBM23 RBM5 RCAN1 RCOR3 RCSD1 RDH11 RDH12 REG1A RER1 RESF1 RETREG1 REV3L RFLNB RGPD5 RGS4 RHCE RHOT1 RHOU RIC8B RICTOR RIF1 RIMKLA RIPOR3 RLF RMDN2 RNASE4 RNF112 RNF213 RNF6 RP2 RPS6KA5 RRAD RRM2B RSAD2 RTL9 RUFY2 SAMD9L SANBR SAT1 SATB1 SAYSD1 SC5D SCAND3 SCARA5 SCD SCG5 SCGB1D2 SCGB2A1 SCML1 SCN3B SCPEP1 SCYL2 SDCBP SEC24D SEC62 SEC63 SEL1L SELENOS SELPLG SEPTIN8 SERP2 SERPINB3 SERPINB4 SERPINB8 SERPINE2 SETX SFR1 SGIP1 SH2D2A SH3KBP1 SH3TC2 SIRT5 SLC10A7 SLC22A23 SLC23A3 SLC25A36 SLC26A4 SLC26A6 SLC27A3 SLC28A3 SLC2A14 SLC2A3 SLC30A1 SLC30A7 SLC35E4 SLC36A4 SLC52A3 SLC5A11 SLC5A3 SLC67A1 SLC6A12 SLC6A13 SLC6A16 SLC7A11 SLC7A8 SLC9A5 SLCO4A1 SLPI SLTM SMC3 SMC4 SMC5 SMDT1 SMG1 SMIM3 SMOC1 SNRNP48 SNX21 SNX29 SOAT1 SOCS4 SOD2 SP100 SPAG4 SPANXA1 SPANXB1 SPANXD SPDYE1 SPINK1 SPINK13 SPINK4 SPOCK2 SPRY4 SPX SQLE SQSTM1 SRCIN1 SREBF1 SREK1 SRGN SRSF11 SSX1 STARD4 STK38L STK4 STMN3 STON1 STOX1 STX1A STX3 STX6 STXBP3 SUCO SULT1A3 SUPT7L SWAP70 SWT1 SYCP2 SYK SYTL4 SYVN1 TAC3 TANC2 TANK TAS2R19 TAS2R45 TBC1D15 TBK1 TCAP TCEAL3 TCEAL6 TDRD10 TECPR2 TENT5C TESK2 TEX14 TEX15 TF TFF2 TFPI TGFB3 THAP10 THAP9 TIMP1 TIMP4 TLR6 TM2D2 TM4SF19 TM9SF3 TMBIM6 TMED5 TMED6 TMEM135 TMEM158 TMEM170A TMEM182 TMEM204 TMEM217 TMEM25 TMEM41B TMEM45B TMEM59 TMEM61 TMEM81 TMEM87B TMEM88 TMEM97 TMPRSS4 TNC TNFAIP6 TNFRSF17 TNFRSF9 TNFSF15 TOR4A TP53INP1 TP53TG3 TPBG TPP1 TPR TRAF1 TRAF3IP2 TRIB3 TRIM22 TRIM36 TRIM52 TRIM68 TRIP11 TRPC1 TSC22D3 TSGA10 TSPAN1 TSPAN9 TSPYL2 TTC17 TTLL7 TUBAL3 TUBB2A TUBB3 TXNDC16 TXNIP UACA UBOX5 UBXN4 UGT2B10 UGT2B7 ULK1 USF3 USO1 USP34 USP47 USP53 VASH2 VAV3 VCX2 VEGFA VEGFD VPS13A VPS13C WDR26 WFIKKN1 WIPI1 WNK4 WWTR1 XBP1 XRN1 YBX2 YOD1 YPEL4 YPEL5 ZBTB1 ZBTB20 ZBTB21 ZBTB38 ZBTB41 ZC3H11A ZC3H12A ZC3H6 ZCCHC14 ZCCHC2 ZDBF2 ZDHHC11 ZFAND5 ZFC3H1 ZFP36 ZFP36L1 ZFYVE1 ZKSCAN1 ZNF107 ZNF160 ZNF175 ZNF195 ZNF2 ZNF211 ZNF224 ZNF254 ZNF264 ZNF267 ZNF273 ZNF280C ZNF292 ZNF300 ZNF329 ZNF33A ZNF425 ZNF429 ZNF432 ZNF449 ZNF471 ZNF484 ZNF493 ZNF518A ZNF527 ZNF529 ZNF557 ZNF558 ZNF571 ZNF600 ZNF616 ZNF638 ZNF655 ZNF658 ZNF678 ZNF684 ZNF708 ZNF713 ZNF721 ZNF75D ZNF761 ZNF785 ZNF79 ZNF92 ZSCAN22 ZSCAN26 ZSWIM5 ZSWIM8 ZXDC

Column: 7010472.f6.xlsx-sheet1-Unnamed_7
Genes (471): ABCG2 ABHD10 ABL1 ACTL8 ACTN4 ADA2 ADAMTSL4 ADARB1 ADARB2 ADGRB2 ADISSP ADK AIG1 ALAD ALDH1A3 ALDH1B1 ALDH3B1 ALDH4A1 ALPG ALPP AMDHD2 ANAPC15 ANK1 ANKRD1 ANKRD2 ANO1 ANO2 ANP32A ANP32B ANTXR1 ANXA2 ANXA3 ANXA6 ANXA8 AOX1 AP1S3 AP2B1 APBB2 APOL6 AQP5 ARFRP1 ARHGAP28 ARHGDIA ARHGDIB ARHGEF28 ARMC9 ASB9 ASTN2 ATG10 ATOH8 ATP5F1D ATP5F1E ATP5MC1 ATP6V0A4 ATXN10 AUTS2 B9D1 BCKDHB BMP2 BOP1 C12orf42 C1orf21 C3 CADM1 CAMK1D CAMKMT CASP8 CAV2 CAV3 CCL5 CCN2 CCND1 CCND3 CD1A CD24 CD82 CD84 CDH1 CDK16 CGN CHCHD7 CITED4 CKB CKLF CLDND2 CLMB CLMN CLTCL1 CNOT9 COL12A1 COL13A1 COL27A1 COL4A1 COL4A2 COL5A1 COMTD1 COTL1 CPA4 CRB1 CRIM1 CRIP1 CRIP2 CTBP1 CXCL11 CYTH3 DAGLA DDX54 DDX6 DENND1A DEPDC1B DFFB DHODH DHX58 DISC1 DLC1 DNAAF5 DNMT3L DOCK1 DOCK3 DOCK8 DOK7 DPYD DUSP2 ECHDC3 EDDM3A EDN2 EFEMP1 EFHD1 EFHD2 EIF5A ELAVL3 EPB41L1 ERCC2 ESR1 ESRP2 EVL EXOC4 EZR F3 FAH FAP FARP1 FAT4 FGFR3 FGFRL1 FJX1 FLNA FN1 FSTL3 FUOM GALNT6 GAMT GCDH GDA GGT5 GLI2 GNG3 GPR37 GPRC5A GSTM4 GTF2H3 H2AC20 H2BC26 H2BC5 H3C12 H4C13 H4C2 H4C3 H4C4 H4C5 HERC6 HHAT HIRA HNRNPA0 HPD HPDL HPSE HRCT1 HSPB3 HYI ID1 ID3 IFI44 IFIT1 IFIT2 IFIT3 IGSF9 IL18 IL7R IMMP2L INHA ISG15 IVNS1ABP JAK1 JAM3 KALRN KCNH7 KCTD12 KLHDC4 KRT18 KRT7 KRT79 KRT8 KRT86 KRTAP3-3 KYAT1 LATS2 LGSN LHPP LIFR LMNB1 LMNB2 LMO1 LRP5 LRRC20 LRRC45 LRRCC1 LY6E MAG MAMDC2 MAP3K14 MAPK4 MARCKS MATK MATN2 MB21D2 MBD5 MBNL3 MEF2B MELTF MET METRN MFAP5 MIMS2 MITF MIX23 MLIP MOB3B MRPL11 MRPL12 MRPL20 MRPL30 MRPL33 MSI2 MSRB3 MTCL1 MYC MYLK MYO1C MYO5B MYO7B MYPN NALCN NCS1 NEDD9 NEGR1 NF2 NKX2-1 NLE1 NLN NOPCHAP1 NPM3 NPR3 NRM NRXN3 OASL OGDHL OLFML1 OLR1 ORC6 OSR2 P3H2 PA2G4 PAPLN PARVB PAWR PCDH9 PCDHB9 PCLAF PDAP1 PDE6A PDGFRB PDLIM2 PFAS PGAM5 PGM5 PHF20 PIERCE1 PIERCE2 PIEZO2 PIF1 PIK3C2B PKP4 PLAAT2 PLAAT4 PLAC8 PLEKHA2 PLEKHA7 PLK2 PNMA2 PNPO PODXL POFUT1 POLR1E POLR1G POLR2E POLR2L POLR3G PPA2 PPM1F PPP2R2B PRAMEF8 PREX1 PRICKLE2 PRMT7 PROSER2 PRPS2 PRR7 PSG1 PSG11 PSG3 PSG4 PSG6 PSG7 PSG8 PSG9 PSME3 PTGES PTMA PTPRF PTPRG PTRH1 PXMP2 PYCR3 RAB11FIP4 RAB42 RABGAP1L RABL6 RASL11A RBKS RBM3 RBMS3 RECK RHOBTB3 RHOV RIN2 RMDN1 RNASEH2C RNF150 RNFT2 ROR1 RPL21 RPL22 RPL24 RPL31 RPL36 RPL7 RPLP0 RPS27A RRS1 RTEL1 RTKN2 RTL10 SCARA3 SCFD2 SENP3 SERBP1 SET SETD5 SFXN1 SH3PXD2A SKP2 SLC16A2 SLC16A9 SLC17A5 SLC25A10 SLC25A22 SLC27A2 SLC27A5 SLC33A2 SLC35F3 SLC39A10 SLC39A11 SLC44A2 SLC4A2 SLIRP SLITRK5 SLX9 SMAD3 SMAD6 SMIM11 SMYD3 SNCG SNRPC SNX12 SNX8 SOCS3 SORBS2 SORCS2 SORD SPAAR SPARC SPC24 SPECC1 SPINT2 SPOCK1 SPTLC3 SRSF6 SRSF7 ST3GAL4 ST3GAL6 ST6GALNAC2 STARD8 STK32B STX2 STX8 SUCLG2 SUPT3H SUSD2 TAF5L TARP TBC1D16 TBC1D7 TBCD TCF25 TCF3 TCF7L1 TCIM TESC TGFBR1 TGM1 TLN2 TLR2 TMEM139 TMEM160 TMEM266 TMEM64 TNFRSF8 TNNC1 TNS4 TOMM40 TPM1 TRAM2 TRAPPC3L TRAPPC9 TRIM14 TSPAN15 TXNDC17 TXNRD2 UBE2G2 UBE3C VARS1 VAV2 VGLL3 VSIR WDR4 WDR5 WNT7B WWC1 WWC2 WWOX XAGE2 XPO6 ZC3HAV1 ZCCHC2 ZDHHC12 ZG16 ZIC4 ZNF567 ZNF93 ZNRF3
